Source: Rummagene, which extracts columns of genes from supplementary tables. Genes are given as human symbols even where the study used another organism, and not in the table's order.

Genes (9): CCNB1, CDCA3, CDCA8, CENPE, CENPU, ESCO2, FOXM1, MELK, OIP5
Column: 41392_2025_2409_MOESM1_ESM.docx-2-CDK1

Genes (9): GTSE1, KIF23, KNL1, MND1, ORC6, PBK, SGO1, SKA3, TTK
Column: 41392_2025_2409_MOESM1_ESM.docx-2-UBE2C

Genes (9): ARHGAP11A, ATAD2, CDKN3, CENPA, KNSTRN, PARPBP, SMC4, TK1, TROAP
Column: 41392_2025_2409_MOESM1_ESM.docx-2-BIRC5

Genes (9): CDCA5, CENPN, ECT2, MAD2L1, MYBL2, NDC80, NEK2, RRM2, SKA1
Column: 41392_2025_2409_MOESM1_ESM.docx-2-PTTG1

Genes (9): CKAP2L, DLGAP5, FANCI, KIFC1, KPNA2, NUF2, PIMREG, TRIP13, TYMS
Column: 41392_2025_2409_MOESM1_ESM.docx-2-TOP2A

Genes (9): ANLN, CENPK, FBXO5, GAS2L3, NCAPG, NCAPH, SACK1D, UBE2S, UBE2T
Column: 41392_2025_2409_MOESM1_ESM.docx-2-MKI67

Genes (9): AURKA, CENPF, CENPM, DEPDC1, KIF11, NCAPD2, PLK1, RACGAP1, SGO2
Column: 41392_2025_2409_MOESM1_ESM.docx-2-TPX2

Genes (9): ASF1B, AURKB, CCNA2, CEP55, HJURP, KIF15, LMNB1, STMN1, TACC3
Column: 41392_2025_2409_MOESM1_ESM.docx-2-KIF2C

Genes (9): CENPW, FAM111B, KIF20A, KIF20B, KIF4A, PKMYT1, RAD51AP1, TMPO, ZWINT
Column: 41392_2025_2409_MOESM1_ESM.docx-2-CDC20

Genes (9): ASPM, BUB1, CKAP2, CKS1B, CKS2, HMGB2, KIF14, MCM10, SPC25
Column: 41392_2025_2409_MOESM1_ESM.docx-2-HMMR

Paper: PMC12477294
